Gene lists read by software from the paper's tables and supplementary files (Rummagene). Names were converted to human gene symbols, whatever the organism studied; row order is not kept.

Genes (37): ABL1 AKT1 AURKA CASP2 CASP3 CASP7 CASP8 CASP9 CDK1 CDK2 CLK1 EIF2AK2 FYN GSK3B GZMB HTRA2 IGF1R INSR ITK MAP4K4 MAPK1 MMP2 NEK2 PKN1 PRKAA1 PRKACA PRKCA PRKCD PRKCZ PRKDC PSEN1 SGK1 SRC STK24 STK3 STK4 TGFBR2
Column: srep20558-s5.xls-Supplementary_Table_S4-Supplementary_Table_S4_Motif_IV_identified_with_the_FANMOD_tool_The_detailed_information_about_member_proteins_of_motif_IV
Caption: Supplementary Table S4

Genes (42): ABL1 ADAM15 ATM AURKA AURKB CAPN1 CASP3 CASP6 CASP7 CASP8 CASP9 CDK1 CDK2 CDK5 CSF1R CSNK2A1 EIF2AK2 EPHA4 FGFR1 GSK3B IGF1R INSR LYN MAPK1 MAPK14 MAPK3 MET MMP14 PAK2 PAK4 PRKCG PRKCQ PRKCZ PRKDC PSEN1 ROCK1 RPS6KA3 RPS6KB1 SGK1 SRC STK24 TGFBR2
Column: srep20558-s5.xls-Supplementary_Table_S4-Unnamed_1
Caption: Supplementary Table S4

Genes (233): ABL1 ACIN1 ACTN4 ADAM17 ADAM9 ADD1 ALDOA APAF1 APEX1 APP AR ATN1 ATP2B4 BACE1 BAD BAX BCL2L11 BRAF BRCA1 BUB1 CALD1 CAMKK2 CAPN1 CAPN2 CASP8 CASP9 CCAR2 CCNE1 CD247 CD44 CDC37 CDKN1A CGN CHD1 CHUK CLSPN CMA1 CPA6 CTNNB1 CTPS1 CYLD DCLK1 DDX1 DDX47 DEK DLGAP4 EBNA1BP2 EEF1B2 EEF2 EFTUD2 EGFR EIF2S1 EIF3C EIF3G EIF4B EIF4EBP1 EIF4G1 EIF4H EIF5B EPRS1 ERBB2 ERCC5 ESPL1 F9 FASN FGFR2 FHOD1 FLNA GATA1 GFAP GOLGA3 GOLGB1 GPI GRAP2 HCLS1 HNRNPA1 HNRNPA2B1 HNRNPC HNRNPH1 HNRNPU HSP90AA1 HSP90AB1 HTRA2 HTT IGFBP3 IKBKB IL16 ILF3 IPO5 ITGB3 KARS1 KRT18 KRT8 LGALS3 LIG1 LIMK1 LMNB1 MAGI1 MALT1 MAP1B MAP2K1 MAPT MARCKS MATR3 MCM3 MCM6 MDM2 MDM4 MEF2C MEP1B MMP2 MRE11 MYH10 MYH9 MYL12B NAP1L1 NASP NCAPH NDRG1 NES NFATC2 NFE2L2 NMT1 NTRK3 NUCLEOLIN OCLN PA2G4 PARK7 PDAP1 PDGFRA PDGFRB PER1 PFAS PGRMC1 PLA2G4A PLAU PLCG1 PLEC POLR2A POP1 PPM1G PRKAR2A PRKCG PRKCH PRKCZ PRKD1 PRKN PSEN1 PSMA4 PTEN PTGES3 PTK2 PXN RAC1 RAD23A RAF1 RANBP2 RB1 RELA RET RFC1 RHOA RHOC RIPK1 RPLP0 RPLP1 RPLP2 RPS6KA3 RPS6KB1 RPS6KB2 RSL1D1 S100A11 SAFB SAFB2 SART1 SF3A1 SF3B2 SLC4A1 SMC3 SP1 SPP1 SPTAN1 SPTBN1 SRC SRF SRPK2 SRRM1 SRRM2 SRSF1 SRSF11 SRSF9 SSB SSRP1 ST13 STAMBP STAT1 STK39 STK4 SUB1 SUPT16H TAL1 TARDBP TCP1 TGM2 THOP1 TMPO TNIP1 TOP1 TP53 TPP2 TPR UBA1 UBE4B USO1 USP11 USP28 USP4 USP7 USP8 VAV1 VCP VIM VPS4A VTN WBP11 WNK1 XIAP XRCC1 XRCC4 XRCC5 XRCC6 YBX1 YWHAQ
Column: srep20558-s5.xls-Supplementary_Table_S4-Unnamed_2
Caption: Supplementary Table S4

Genes (9): AKT1 CASP3 FYN LCK LYN MAPK1 MAPK3 MUC1 SRC
Column: srep20558-s2.xls-Supplementary_Table_S1-Supplementary_Table_S1_Motif_I_identified_with_the_FANMOD_tool_The_detailed_information_about_member_proteins_of_motif_I
Caption: Supplementary Table S1

Genes (9): CASP3 CASP6 CASP9 FYN GSK3B MET MUC1 PRKDC SRC
Column: srep20558-s2.xls-Supplementary_Table_S1-Unnamed_1
Caption: Supplementary Table S1

Genes (8): ADAM15 CASP3 CASP9 ILK MAP2K1 MUC1 PRKCD PRKCZ
Column: srep20558-s2.xls-Supplementary_Table_S1-Unnamed_2
Caption: Supplementary Table S1

Genes (100): ABL1 ABL2 ACE2 ACVR1 ACVR1B ACVRL1 AKT1 ALK ANPEP ARAF BLVRA BRAF C1S CHUK CMPK1 CPE CSF1R CTRB1 CTSD DNPEP DPP4 EGFR ELANE ENPEP EPHA2 ERBB2 F10 F11 F2 F7 F9 FGFR1 FGFR2 FGFR3 FGFR4 FLT1 FLT3 FLT4 FYN GRK2 GRK3 HPN HSPA5 IDE IGF1R IKBKB INSR KARS1 KDR KIT LCK MAPK1 MAPK3 METAP2 MME MMP1 MMP11 MMP12 MMP13 MMP14 MMP16 MMP17 MMP19 MMP2 MMP20 MMP24 MMP25 MMP26 MMP3 MMP7 MMP8 MMP9 MTOR NTRK1 NTRK2 PCSK1 PCSK2 PDGFRA PDGFRB PDPK1 PIK3R1 PIM1 PLAT PLAU PLG PREP PRKAA1 PRKCA PRKCB PROC PRSS1 PTK2B RAF1 REN RET SRC SRPK2 ST14 TNK2 YES1
Column: srep20558-s8.xls-Supplementary_Table_S7-Supplementary_Table_S7_The_motif_types_in_which_kinases_phosphatases_and_proteases_act_as_drug_targets
Caption: Supplementary Table S7

Genes (207): ABL1 ADAM10 ADAM15 ADAM17 ADAM9 AKT1 AKT2 AKT3 ARRB1 ATM ATR AURKA AURKB BLVRA BRSK1 BRSK2 BTK CAMK1 CAMK2A CAMK2B CAMK2D CAMK2G CAMK2N2 CAMK4 CAMKK1 CAMKK2 CAPN1 CAPN2 CASP1 CASP10 CASP2 CASP3 CASP4 CASP6 CASP7 CASP8 CASP9 CDC42BPA CDK1 CDK2 CDK20 CDK4 CDK5 CDK6 CDK7 CHEK1 CHUK CLK1 CLK4 CSF1R CSK CSNK1A1 CSNK1D CSNK1E CSNK2A1 CSNK2A2 CTSD CTSG CTSS CYLD DMPK DYRK1A EGFR EIF2AK2 ELANE EPHA4 EPHB2 ERBB2 ERBB4 F10 F2 FGFR1 FGFR3 FGR FURIN FYN GRK2 GSK3B GZMA GZMB HCK HMBS HTRA2 IGF1R IKBKB ILK INSR ITK JAK2 KARS1 KIT KLK4 KLK5 LCK LYN MAP2K1 MAP2K2 MAP2K3 MAP2K4 MAP2K6 MAP2K7 MAP3K10 MAP3K11 MAP3K14 MAP3K2 MAP3K3 MAP3K5 MAP3K6 MAP3K7 MAP3K8 MAP4K4 MAP4K5 MAPK1 MAPK10 MAPK11 MAPK12 MAPK13 MAPK14 MAPK3 MAPK7 MAPK8 MAPK9 MAPKAPK2 MAPKAPK3 MAPKAPK5 MATK MET MME MMP14 MMP2 MMP25 MMP3 MOK MST1R MTOR NEK2 NEK6 NR4A3 NUAK1 PAK1 PAK2 PAK4 PCSK7 PDGFRA PDGFRB PDK1 PDK2 PDPK1 PIK3CA PIK3CD PIM2 PKD1 PKMYT1 PLG PLK1 PRKAA1 PRKACA PRKACB PRKAR1A PRKCA PRKCB PRKCD PRKCE PRKCG PRKCH PRKCI PRKCQ PRKCZ PRKD1 PRKD3 PRKDC PRKG1 PRSS2 PRSS8 PSEN1 PSMD14 PTK2B PTK6 RET ROCK2 RPS6KA2 RPS6KA3 RPS6KA5 RPS6KB1 SGK1 SIKE1 SLC7A6OS SRC STAMBP STK10 STK11 STK24 STK3 STK4 SYK TGFBR2 TLK1 TTK UCHL5 USP11 USP18 USP28 USP4 USP8 USP9X YES1 ZAP70
Column: srep20558-s6.xls-Supplementary_Table_S5-Supplementary_Table_S5_Motif_V_identified_with_the_FANMOD_tool_The_detailed_information_about_member_proteins_of_motif_V
Caption: Supplementary Table S5

Genes (215): ABL1 ABL2 ACE2 ADAM10 ADAM17 ADAM8 ADAM9 AKT1 AKT2 AKT3 ALK APEH ARRB1 ATM ATR AURKA AURKB BACE1 BMPR1B BMX BRAF BTK BUB1 BUB1B CAMK2A CAMK2B CAMK2D CAMK2G CAMK4 CAMKK1 CAMKK2 CAPN1 CAPN2 CASP1 CASP10 CASP2 CASP3 CASP6 CASP7 CASP8 CASP9 CDK1 CDK2 CDK4 CDK6 CFB CHEK1 CHEK2 CHUK CLK1 CMA1 CPA6 CSF1R CSNK1A1 CSNK1D CSNK2A1 CSNK2A2 CTSB CTSK CYLD DAPK1 DPP3 DPP8 DYRK1A ECE1 ECE2 EGFR EPHA4 EPHB1 EPHB2 EPHB4 ERBB2 ERBB3 ERBB4 F2 F9 FGFR1 FGFR2 FURIN FYN GRK2 GSK3A GSK3B HABP2 HCK HGFAC HIPK2 HMBS HTRA2 IGF1R IKBKB INSR ITK JAK2 KARS1 KIT KSR1 LATS1 LCK LIMK1 LNPEP LTA4H LYN MALT1 MAP2K1 MAP2K4 MAP2K6 MAP3K1 MAP3K14 MAP3K2 MAP3K5 MAP3K7 MAP4K4 MAPK1 MAPK10 MAPK11 MAPK12 MAPK14 MAPK15 MAPK3 MAPK6 MAPK8 MAPK9 MAPKAPK2 MAPKAPK3 MEP1B MET MME MMP12 MMP14 MMP16 MMP2 MMP9 MOK MST1R NEK2 NLK NLN NME2 NTRK1 NUAK1 PAK2 PAK4 PAPPA2 PDGFRA PDGFRB PGPEP1 PIM2 PITRM1 PKN1 PLAU PLG PLK1 PMPCB PRKAA1 PRKACA PRKACB PRKAR1A PRKCA PRKCB PRKCD PRKCE PRKCG PRKCH PRKCI PRKCQ PRKCZ PRKD1 PRKDC PRSS3 PSEN1 PTK2 RAF1 RET RIPK1 RNPEP ROCK1 ROCK2 RPS6KA1 RPS6KA3 RPS6KB1 RPS6KB2 SENP3 SGK1 SRC SRPK1 SRPK2 ST14 STAMBP STK11 STK24 STK26 STK3 STK39 STK4 SYK TGFBR1 TGFBR2 TGM2 THOP1 TLK1 TNIK TNIP1 TP53RK TPP1 TPP2 TPSB2 USP11 USP28 USP4 USP8 USP9X WNK1 XPNPEP1 ZAP70
Column: srep20558-s6.xls-Supplementary_Table_S5-Unnamed_1
Caption: Supplementary Table S5

Genes (1750): A2M AARS1 ABCA4 ABCE1 ABHD10 ABI1 ABL1 ABL2 ACADSB ACAN ACAT1 ACAT2 ACIN1 ACLY ACO2 ACP3 ACTA1 ACTA2 ACTB ACTBL2 ACTC1 ACTG1 ACTG2 ACTL6A ACTN1 ACTN4 ACTR10 ACTR1A ACTR1B ACTR2 ADAM10 ADAM12 ADAM19 ADAM28 ADAMTS1 ADAMTS13 ADAMTS3 ADAMTS4 ADAMTS5 ADAMTS9 ADAR ADD1 ADGRG1 ADH5 ADM ADPRS ADSS2 AGA AGT AHCY AHNAK AIMP1 AIMP2 AK1 AKAP1 AKAP8 AKAP8L AKR1B1 AKR7A2 AKT1 ALB ALDH1A2 ALDH7A1 ALDOA ALDOC ALK ALKBH2 ALOX5 ALPP ALYREF AMELX AMH AMPH ANKK1 ANKRD17 ANP32B ANP32E ANXA1 ANXA2 ANXA3 ANXA5 ANXA6 AP1B1 APAF1 APC APEX1 APLN APLP1 APMAP APOA1 APOA2 APOC2 APOE APOH APP APRT AR ARCN1 AREG ARF1 ARF3 ARF4 ARF5 ARGLU1 ARHGAP17 ARHGDIA ARHGDIB ARHGEF1 ARL3 ARL6IP5 ARMC6 ARPC2 ARPC5 ASMTL ASNS ASS1 ATF6 ATIC ATM ATN1 ATOX1 ATP1B3 ATP2B2 ATP2B4 ATP5F1A ATP5F1B ATP5PF ATP5PO ATP6V0D1 ATP6V1A ATP6V1B2 ATXN10 ATXN3 ATXN7 AURKA AVEN AVP AXL BACC1 BACE1 BACE2 BAD BAG2 BAG3 BAG6 BASP1 BAX BCAP31 BCAR1 BCDIN3D BCL10 BCL2 BCL2L1 BCL2L11 BCLAF1 BDH2 BDNF BET1 BGLAP BGN BID BIRC2 BIRC6 BIRC7 BLM BLMH BLVRA BLVRB BMP1 BMP4 BMPR1B BMPR2 BMX BOLA2 BRAF BRCA1 BRF1 BRIX1 BRPF1 BSG BTC BTF3 BTF3L4 BTK BUB1 BUB1B C1QA C1QB C1QBP C1QC C1orf35 C2 C3 C4A C5 CA4 CAD CADM1 CALCA CALCB CALD1 CALHM1 CALR CALU CAMK2A CAMK4 CAMKK1 CAMKK2 CAMP CAP1 CAPG CAPN1 CAPN2 CAPNS1 CAPZA1 CARHSP1 CASP1 CASP10 CASP2 CASP3 CASP6 CASP7 CASP8 CASP9 CAST CBR1 CCAR1 CCAR2 CCDC124 CCDC86 CCK CCL11 CCL13 CCL14 CCL2 CCL20 CCL21 CCL22 CCL3L1 CCL5 CCL7 CCL8 CCN2 CCN5 CCNB1 CCNE1 CCT2 CCT3 CCT4 CCT5 CCT6A CCT7 CCT8 CD247 CD40LG CD44 CD55 CD59 CDC37 CDC42 CDC5L CDC6 CDCP1 CDH1 CDH13 CDH16 CDK1 CDK11A CDK11B CDK4 CDK5 CDK5R1 CDK5R2 CDK6 CDKN1A CDKN1B CENPB CFB CFDP1 CFI CFL1 CFL2 CFLAR CGN CHD1 CHD3 CHEK1 CHEK2 CHGA CHMP2B CHRD CHUK CILP CILP2 CIRBP CKAP5 CKB CKM CLIC1 CLIC4 CLINT1 CLSPN CLTA CLU CMA1 CMPK1 CNDP2 CNMD CNN2 COL11A1 COL18A1 COL1A1 COL1A2 COL2A1 COL3A1 COL4A1 COL4A2 COL4A3 COL5A1 COL5A2 COL7A1 COMP COPA COPB1 COPE COPG1 COPS3 COPS5 COPS6 COPS8 COPZ1 CORO7 COX4I1 COX5A COX6B1 CP CPA5 CPB1 CPB2 CPE CPM CPN1 CPN2 CPNE1 CPNE3 CPOX CPSF2 CPVL CRYAB CRYZ CS CSDE1 CSF1R CSN2 CSNK1D CSNK2A1 CSNK2B CSPG4 CST3 CSTB CTBP1 CTNNB1 CTPS1 CTSB CTSC CTSE CTSG CTSK CTSL CTSS CTSZ CTTN CUBN CUL5 CXCL1 CXCL10 CXCL11 CXCL12 CXCL2 CXCL5 CXCL6 CXCL8 CXCL9 CYP11A1 CZIB DAG1 DAPK1 DARS1 DBI DBN1 DBNL DCC DCD DCLK1 DCN DCTN1 DCTN2 DCTPP1 DCXR DDAH2 DDB1 DDR1 DDT DDTL DDX1 DDX17 DDX18 DDX19A DDX21 DDX24 DDX39A DDX3X DDX47 DDX5 DEFA5 DEK DFFA DHRS2 DHX15 DHX16 DHX30 DHX9 DIAPH1 DIP2B DLAT DLD DLG1 DLG3 DLGAP4 DLK1 DMP1 DNAJB11 DNAJC17 DNAJC9 DNPEP DOCK2 DOCK4 DPEP1 DPF2 DPH2 DPYSL3 DR1 DSG1 DSG3 DUS1L DUX4 DYNC1H1 DYNC1I2 DYNLT1 EBNA1BP2 ECHS1 ECI2 EDA EDC4 EDN1 EDN2 EDN3 EEF1A1 EEF1A2 EEF1B2 EEF1D EEF1G EEF2 EFNB1 EFTUD2 EGF EGFR EIF1 EIF2AK2 EIF2B4 EIF2S1 EIF2S3 EIF3A EIF3B EIF3C EIF3F EIF3G EIF3H EIF3I EIF3J EIF3K EIF4A1 EIF4A3 EIF4B EIF4EBP1 EIF4G1 EIF4G2 EIF4G3 EIF4H EIF5A2 EIF5B ELAVL1 ELF2 ELL3 ELN ENO1 ENO2 ENO3 ENSA EPB41 EPHA3 EPHA4 EPHB1 EPHB2 EPHB4 EPRS1 ERBB2 ERBB3 ERBB4 ERCC5 EREG ERICH1 ERN1 ERRFI1 ESD ETFA EWSR1 EXOSC10 EXOSC7 EZR F10 F11 F12 F13A1 F2 F2R F2RL1 F2RL2 F2RL3 F5 F7 F8 F9 FABP7 FAF2 FAH FAHD2A FAHD2B FARSA FARSB FAS FASLG FASN FBL FBN1 FBN2 FCER2 FDPS FEN1 FGA FGB FGFR1 FGFR2 FGFR3 FGG FHOD1 FKBP1A FKBP3 FKBP4 FLG FLNA FLNB FLT1 FMOD FN1 FN3KRP FNTA FOLR1 FOXK1 FSCN1 FSCN3 FTSJ3 FURIN FXN FXR2 FYN G3BP1 GABARAP GABARAPL2 GAK GALK1 GANAB GAPDH GAPVD1 GART GAS2 GAST GATA1 GCG GCLC GDF15 GDF5 GDI1 GDI2 GFAP GH1 GHRH GHRL GLO1 GLOD4 GLRX GLRX3 GLUD1 GLUD2 GMIP GMNN GMPS GNPNAT1 GNRH1 GOLGA3 GOLGB1 GORASP2 GOT1 GOT2 GP1BA GP5 GPATCH4 GPI GPR37L1 GRAP2 GRHPR GRIA1 GRIA3 GRIN1 GRIN2A GRK2 GRM4 GRN GRP GSK3A GSK3B GSN GSPT1 GSS GTF2A1 GTF2B H1-1 H1-2 H1-3 H1-4 H1-5 H1-6 H2AC1 H2AC11 H2AC12 H2AC14 H2AC18 H2AC20 H2AC21 H2AC25 H2AC4 H2AC6 H2AC7 H2AX H2AZ1 H2AZ2 H2BC1 H2BC11 H2BC12 H2BC12L H2BC13 H2BC14 H2BC15 H2BC17 H2BC18 H2BC21 H2BC26 H2BC3 H2BC5 H2BC9 H3-3A H3C1 H4C1 HADHA HADHB HAPLN1 HARS1 HAX1 HBA1 HBB HBEGF HCK HCLS1 HDAC1 HDAC7 HDGF HDGFL3 HDLBP HEATR1 HGF HGFAC HIKESHI HINT1 HIPK2 HMBS HMGB1 HMGB2 HMGB3 HMGCS1 HMGN1 HMGN2 HNRNPA0 HNRNPA1 HNRNPA1L2 HNRNPA2B1 HNRNPA3 HNRNPC HNRNPCL1 HNRNPD HNRNPF HNRNPH1 HNRNPH2 HNRNPK HNRNPL HNRNPR HNRNPU HNRNPUL2 HP1BP3 HPF1 HPN HPSE HSD17B10 HSD17B4 HSP90AA1 HSP90AB1 HSP90B1 HSPA1A HSPA1L HSPA2 HSPA4 HSPA4L HSPA5 HSPA6 HSPA8 HSPA9 HSPD1 HSPE1 HTATSF1 HTRA2 HTT HUWE1 HYOU1 IAPP IARS1 IARS2 IDH1 IFNB1 IGF1 IGF1R IGF2 IGF2BP1 IGF2BP2 IGFBP1 IGFBP2 IGFBP3 IGFBP4 IGFBP5 IGFBP7 IK IKBKB IKBKG IL16 IL18 IL1B IL32 IL37 IL6R ILF2 ILF3 ILK IMMT INS INSR INSYN1 IPO5 IPO7 IQGAP1 IRS4 ISG15 ISOC1 ITGA3 ITGA4 ITGA6 ITGAE ITGAV ITGB2 ITGB3 ITGB4 ITPA ITPR3 ITSN1 JAK2 KARS1 KATNB1 KCNAB2 KCNIP3 KDR KHDRBS1 KIF18B KIF5B KISS1 KIT KITLG KLK1 KLK10 KLK11 KLK12 KLK13 KLK14 KLK15 KLK2 KLK3 KLK4 KLK5 KLK6 KLK7 KLK8 KLK9 KLKB1 KMT2A KNG1 KPNA2 KPNB1 KRAS KRI1 KRT15 KRT17 KRT18 KRT8 KSR1 L1CAM LAMA5 LAMB3 LAMC2 LAMP2 LARP1 LARS1 LATS1 LATS2 LCK LCP1 LCT LDHB LETM1 LGALS1 LGALS3 LGMN LIG1 LIMK1 LIPG LMNA LMNB1 LONP1 LOX LPA LRBA LRP1 LRRC47 LRRC59 LSM14A LSM2 LSM3 LTN1 LTV1 LUC7L LUC7L2 LYN M6PR MACF1 MACROH2A1 MAG MAGED1 MAGI1 MANF MAP1B MAP1LC3B MAP1S MAP2K1 MAP2K2 MAP2K5 MAP3K1 MAP3K14 MAP3K2 MAP3K5 MAP3K7 MAP4 MAP4K1 MAP4K4 MAPK1 MAPK14 MAPK15 MAPK3 MAPK6 MAPK8 MAPK9 MAPRE1 MAPT MARCKS MARK4 MAT2A MATN3 MATR3 MAX MBL2 MBP MBTPS1 MCL1 MCM2 MCM3 MCM5 MCM6 MCM7 MCOLN1 MDH1 MDH2 MDM2 MDM4 ME1 ME2 MEF2A MEF2C MEF2D MEFV MEP1A MET METAP2 MFAP1 MICOS13 MIF MIP MITF MKI67 MKKS MLH1 MMP1 MMP11 MMP13 MMP14 MMP16 MMP2 MMP26 MMP7 MMP8 MMP9 MMUT MN1 MOB4 MOGS MPST MRE11 MRPL12 MRTO4 MSN MST1 MST1R MSTN MT-CO2 MT1X MTCH2 MTHFD1 MTHFD2 MTPN MTREX MTX2 MUC1 MVD MVP MYBBP1A MYH10 MYH9 MYL10 MYL12A MYL12B MYL3 MYL9 MYO18A MYOC NAA30 NACA NACA2 NAE1 NAP1L1 NAP1L5 NARS1 NASP NAV2 NCAPD3 NCAPH NCBP3 NDRG1 NDUFA10 NDUFA5 NDUFAB1 NDUFAF2 NDUFB10 NDUFS3 NDUFV1 NDUFV2 NEDD1 NEDD4 NEDD8 NEK2 NELFE NES NF2 NFATC2 NFATC3 NFE2L2 NFKBIA NFU1 NFX1 NHP2 NIBAN2 NID1 NIFK NLK NLN NMB NME1 NME2 NMT1 NNMT NNT NOC2L NOC3L NOLC1 NONO NOP2 NOP58 NOTCH1 NPC2 NPEPPS NPM1 NPPA NPPB NPPC NPY NQO1 NRG1 NSRP1 NSUN2 NT5E NTF3 NTRK1 NTRK3 NTS NUAK1 NUCLEOLIN NUDCD3 NUDT21 NUMA1 NUP107 NUP153 NUP205 NUTF2 OAT OBI1 OCLN OGA OGN OLA1 OR56A3 OR5P3 OSBPL3 OSGEP OTC OXT P3H4 P4HB PA2G4 PABPC1 PABPC3 PACSIN3 PAFAH1B2 PAICS PAK1 PAK2 PAK4 PALLD PAM16 PAPPA PARG PARK7 PARP1 PAWR PCBP1 PCBP2 PCF11 PCM1 PCNA PCNT PCSK1N PCSK6 PCSK9 PCYT1A PDAP1 PDCD10 PDCD5 PDCD6IP PDE6A PDGFA PDGFB PDGFRA PDGFRB PDHA1 PDIA3 PDIA4 PDLIM1 PDLIM5 PDS5A PDXDC1 PDYN PEBP1 PENK PER1 PFAS PFDN1 PFDN2 PFDN5 PFDN6 PFKL PFKM PFKP PFN1 PGAM1 PGAM2 PGAM4 PGC PGD PGK1 PGK2 PGM2 PGM3 PGPEP1 PGRMC1 PHB1 PHB2 PHGDH PHPT1 PHRF1 PI3 PICALM PIDD1 PIK3CB PIK3R1 PIN1 PIP5K1A PKD1 PKD2 PKM PKN1 PKN2 PLA2G4A PLA2G6 PLAT PLAU PLAUR PLCG1 PLEC PLG PLK1 PLS3 PML PMPCA PMS1 PMS2 POLDIP3 POLE POLR1A POLR2A POMC POP1 PPA1 PPAT PPBP PPFIA1 PPIA PPIB PPID PPIG PPIL4 PPL PPM1F PPM1G PPP1CB PPP1R11 PPP1R7 PPP1R9B PPP2CA PPP2CB PPP2R1A PPP2R1B PPP3CA PPP4C PPP5C PRAF2 PRB4 PRC1 PRDX1 PRDX2 PRDX3 PRDX4 PRDX5 PRDX6 PREB PRELP PREP PRKACA PRKAR2A PRKAR2B PRKCA PRKCB PRKCD PRKCG PRKCH PRKCI PRKCQ PRKCSH PRKCZ PRKD1 PRKDC PRKN PRKRIP1 PRL PRNP PROC PROCR PROS1 PRPF18 PRPF19 PRPF40A PRPF6 PRPF8 PRPSAP1 PRPSAP2 PRRC2C PRSS1 PRSS12 PRSS2 PRSS3 PSAP PSEN1 PSEN2 PSIP1 PSMA2 PSMA4 PSMA5 PSMB1 PSMB2 PSMB3 PSMB4 PSMB5 PSMB7 PSMC1 PSMC3 PSMC6 PSMD11 PSMD12 PSMD2 PSMD3 PSMD7 PSME1 PSME3 PSMF1 PSPH PSRC1 PTBP1 PTEN PTGES3 PTGFRN PTH PTK2 PTMA PTPN23 PTPRM PTPRN PTRHD1 PURA PURB PXN PYGL PYM1 PYY PZP QDPR QPRT RAB14 RAB1B RAB5C RAB7A RABEP1 RAC1 RACK1 RAD21 RAD23A RAD23B RAD51 RAF1 RAN RANBP2 RARRES2 RASA1 RB1 RBBP7 RBM12 RBM14 RBM19 RBM25 RBM28 RBM34 RBM39 RBMX RBX1 RCC2 RCN2 RECK REG3A RELA REN RET RFC1 RFC5 RHCE RHOA RHOC RIPK1 RIPK2 RIPK3 RNASEH2B RNF34 RNH1 RNPS1 ROCK1 ROCK2 RPE RPF2 RPL10 RPL10A RPL11 RPL13 RPL13A RPL14 RPL15 RPL17 RPL18 RPL18A RPL19 RPL23 RPL23A RPL24 RPL27A RPL3 RPL30 RPL31 RPL32 RPL34 RPL35 RPL36A RPL36AL RPL38 RPL3L RPL4 RPL5 RPL6 RPL7 RPL7A RPL8 RPL9 RPLP0 RPLP1 RPLP2 RPN1 RPS11 RPS14 RPS15 RPS16 RPS17 RPS18 RPS19 RPS20 RPS21 RPS25 RPS26 RPS27A RPS3 RPS3A RPS4X RPS4Y1 RPS5 RPS6 RPS6KA1 RPS6KA3 RPS6KB1 RPS6KB2 RPS7 RPS8 RPSA RPUSD2 RRM2 RRP15 RRP1B RSL1D1 RTCB RTRAF RYK S100A10 S100A11 S100A6 SAA1 SAE1 SAFB SAFB2 SAR1A SARNP SART1 SATB1 SCAMP1 SCG3 SCG5 SCNN1G SCRIB SCRN2 SCT SDC1 SDC3 SDC4 SDCBP2 SDHA SDHAF4 SEC22B SEC24C SELL SELPLG SEMA3F SEMG1 SEMG2 SEPTIN9 SERBP1 SERPINA1 SERPINA3 SERPINA4 SERPINA5 SERPINA7 SERPINB1 SERPINB9 SERPINC1 SERPIND1 SERPINE1 SERPINE2 SERPINF2 SERPING1 SERPINI1 SET SETD2 SETD7 SF3A1 SF3A2 SF3B1 SF3B2 SFMBT1 SFTPB SFTPD SGF29 SGK1 SH3BGRL SH3BGRL3 SH3GL1 SHMT2 SINHCAF SKIC2 SKIC8 SLC17A6 SLC1A2 SLC1A5 SLC25A31 SLC25A4 SLC25A5 SLC25A6 SLC4A1 SLC4A1AP SLC6A3 SLFN5 SLK SLPI SMC3 SMIM20 SMPD1 SMU1 SNAP25 SNCA SNCAIP SND1 SNRNP70 SNRPA SNRPE SNRPF SNRPG SNRPN SNW1 SOD1 SOD3 SON SORD SORL1 SP1 SPAG9 SPARC SPATA31A6 SPHK1 SPINK1 SPP1 SPTAN1 SPTB SPTBN1 SPTY2D1 SRC SREBF1 SREBF2 SRF SRP14 SRP54 SRP72 SRPK1 SRPK2 SRRM1 SRRM2 SRSF1 SRSF11 SRSF3 SRSF4 SRSF7 SRSF9 SSB SSBP1 SSRP1 SST ST13 ST14 STAT1 STAU1 STIP1 STK24 STK26 STK3 STK39 STK4 STOML2 STRAP STRN STRN4 SUB1 SULT1A1 SULT1A2 SULT1A3 SULT1A4 SULT1C4 SUMO1 SUMO2 SUMO3 SUMO4 SUPT16H SURF6 SYAP1 SYK SYNCRIP SYNRG SYT16 TAC1 TAC3 TAF15 TAF9 TAGLN2 TAL1 TALDO1 TARDBP TARS1 TBCA TBCE TCOF1 TCP1 TEK TEPSIN TERB2 TFAP2A TFG TFPI TG TGFA TGFB1 TGFBR1 TGFBR2 TGM2 TGM3 THBS1 THBS2 THOC1 THOP1 THRAP3 TIAM1 TIE1 TIGAR TIMCC TIMP1 TJP3 TKFC TKT TLN1 TLN2 TMEM17 TMEM38B TMEM43 TMPO TMPRSS2 TMSB10 TMSB4X TMX1 TNC TNF TNFAIP3 TNFSF11 TNFSF12 TNIK TNNT2 TNS4 TOMM70 TOP1 TP53 TP53RK TPD52 TPP1 TPR TPT1 TRAF1 TRAF3 TRAP1 TRH TRIM28 TRIO TRIP12 TTLL5 TTN TUBA1A TUBA1B TUBA1C TUBA3C TUBA3E TUBA4A TUBA4B TUBA8 TUBB TUBB1 TUBB2A TUBB2B TUBB3 TUBB4A TUBB4B TUBB6 TUBB8 TUFM TWF2 TXN TXNDC12 TXNDC5 TYMP U2AF1 U2AF2 UBA1 UBA2 UBB UBC UBE2A UBE2B UBE2I UBE2L3 UBE4B UBQLN2 UBQLN4 UBR7 UBTF UCHL1 UFM1 UGGT1 UNC5B UQCRC2 UQCRFS1 UQCRH URGCP UROD USO1 USP1 USP10 USP7 UTP14A UTP18 VAPA VAPB VARS1 VAT1 VAV1 VCAN VCP VDAC1 VEGFC VEGFD VIM VMA21 VPS4A VPS4B VTA1 VTN VWF WARS1 WBP11 WDR1 WDR33 WDR46 WEE1 WNK1 WNT4 XIAP XPO1 XPO5 XPO7 XRCC1 XRCC4 XRCC5 XRCC6 YARS1 YBX1 YES1 YLPM1 YWHAE YWHAH YWHAQ YWHAZ ZAP70 ZBTB11 ZC3H13 ZC3HAV1 ZCCHC8 ZFC3H1 ZGPAT ZNF175 ZNF292 ZNF428 ZNF598 ZNRD2 ZP3 ZPR1 ZW10
Column: srep20558-s12.xls-Supplementary_Table_S11-Unnamed_1
Caption: Supplementary Table S11

Genes (13): ABL1 AKT1 CASP3 CASP9 CHUK EGFR FYN IGF1R INSR LCK MMP2 PDGFRB SRC
Column: srep20558-s9.xls-Supplementary_Table_S8b-Unnamed_1
Caption: Supplementary Table S8

Genes (14): ABL1 ADAM15 CAPN1 CASP8 CASP9 EGFR ERBB2 FYN IKBKB MMP9 MUC1 PDGFRB RAF1 SRC
Column: srep20558-s9.xls-Supplementary_Table_S8b-Unnamed_2
Caption: Supplementary Table S8

Genes (10): ABL1 AKT1 CHUK EGFR FYN LCK MAPK1 MMP2 PRKCA SRC
Column: srep20558-s9.xls-Supplementary_Table_S8b-Unnamed_3
Caption: Supplementary Table S8

Genes (11): ABL1 EGFR ERBB2 FYN IGF1R IKBKB INSR MMP9 PDGFRB RAF1 SRC
Column: srep20558-s9.xls-Supplementary_Table_S8b-Unnamed_4
Caption: Supplementary Table S8

Genes (9): ABL1 CAPN1 CAPN2 CASP3 EGFR IGF1R INSR MMP2 PRKCA
Column: srep20558-s9.xls-Supplementary_Table_S8c-Unnamed_1
Caption: Supplementary Table S8

Genes (9): ADAM17 CASP8 HMBS MMP2 PDGFRB PRKCA PRKCB RPS6KA1 SRC
Column: srep20558-s9.xls-Supplementary_Table_S8c-Unnamed_2
Caption: Supplementary Table S8

Genes (8): ABL1 CSF1R EGFR FGFR1 KIT PRKCA PRKCB SRC
Column: srep20558-s9.xls-Supplementary_Table_S8c-Unnamed_3
Caption: Supplementary Table S8

Genes (7): AKT1 GRK2 IGF1R INSR MMP2 PDGFRB PRKCA
Column: srep20558-s9.xls-Supplementary_Table_S8c-Unnamed_4
Caption: Supplementary Table S8

Genes (10): ABL1 CASP3 CASP8 CSF1R FGFR1 IGF1R INSR MAPK3 MMP14 PRKCZ
Column: srep20558-s9.xls-Supplementary_Table_S8d-Unnamed_1
Caption: Supplementary Table S8

Genes (15): ABL1 ADAM17 CAPN1 CASP8 CHUK CMA1 CPA6 CYLD ERBB2 MMP2 RAF1 RPS6KA3 TGM2 TPP2 USP4
Column: srep20558-s9.xls-Supplementary_Table_S8d-Unnamed_2
Caption: Supplementary Table S8

Genes (8): ABL1 AKT1 FYN INSR MAPK3 MMP2 PRKCA SRC
Column: srep20558-s9.xls-Supplementary_Table_S8d-Unnamed_3
Caption: Supplementary Table S8

Genes (10): ABL1 CHUK CSF1R ERBB2 FGFR1 IGF1R INSR MMP14 MMP2 RAF1
Column: srep20558-s9.xls-Supplementary_Table_S8d-Unnamed_4
Caption: Supplementary Table S8

Genes (27): ABL1 AKT1 CHUK CSF1R EGFR F2 FYN IGF1R IKBKB INSR KARS1 KIT LCK MAPK1 MAPK3 MMP12 MMP14 MMP16 MMP2 MMP9 PDGFRB PLG PRKAA1 PRKCA PRKCB RET SRC
Column: srep20558-s9.xls-Supplementary_Table_S8e-Unnamed_1
Caption: Supplementary Table S8

Genes (943): A2M AARS1 ABCA4 ABCE1 ABHD10 ABI1 ABL1 ABL2 ABLIM1 ACADSB ACAN ACAT1 ACAT2 ACLY ACTA1 ACTA2 ACTB ACTBL2 ACTC1 ACTG1 ACTG2 ACTN4 ACTR1A ACTR1B ACTR2 ADAM17 ADAM8 ADGRG1 ADH5 ADSS2 AHCY AIMP1 AIMP2 AK1 AKR1B1 AKT1 ALB ALDH7A1 ALDOA ALDOC ALK ALYREF AMPH ANKK1 ANP32E ANXA3 ANXA6 APEX1 APMAP APOA1 APP APRT AR ARCN1 ARF1 ARF3 ARF4 ARF5 ARHGAP17 ARHGDIA ARHGEF2 ARL3 ARL6IP5 ARMC6 ARPC2 ARRB1 ASNS ASS1 ATF2 ATIC ATOX1 ATP5F1A ATP5F1B ATP6V1A ATP6V1B2 ATXN10 AXL BACC1 BAG2 BAG3 BASP1 BAZ1B BCAP31 BCL2 BCL2L11 BCL6 BCL9 BGN BIRC6 BLVRA BLVRB BOLA2 BRAF BRIX1 BSN BTF3L4 C1QA C1QB C1QBP C1QC CAD CADM1 CALCB CALD1 CALR CALU CANX CAP1 CAPG CAPN1 CAPN2 CAPNS1 CARHSP1 CASP10 CASP6 CASP8 CAST CBR1 CCAR1 CCDC86 CCL7 CCN2 CCT2 CCT3 CCT4 CCT5 CCT6A CCT7 CCT8 CDC37 CDC5L CDCA5 CDH13 CDKN1B CEBPA CEBPB CFL1 CFL2 CHD1 CHMP2B CHUK CIC CIITA CIRBP CKAP5 CKB CKM CLIC1 CLIC4 CLU CMA1 CNDP2 CNN2 COL1A1 COL1A2 COL2A1 COL3A1 COPA COPB1 COPE COPG1 COPS3 COPS5 COPS8 CORO7 COX4I1 COX5A CPA6 CPNE1 CPNE3 CPVL CRYAB CRYZ CS CSF1R CSNK2A1 CSPG4 CST3 CTBP1 CTPS1 CTSB CTSZ CTTN CUL5 CXCL10 CXCL11 CXCL12 CXCL9 CYLD CYP11A1 CZIB DARS1 DBI DCN DCTN1 DCTN2 DCTPP1 DCXR DDAH2 DDB1 DDT DDTL DDX18 DDX19A DDX21 DDX39A DDX47 DDX5 DEAF1 DEK DHRS2 DHX15 DIAPH1 DLAT DLD DLG3 DNAJC9 DNPEP DUSP5 DUSP6 DUX4 DYNC1H1 DYNC1I2 DYNLT1 EBNA1BP2 ECHS1 ECI2 EDC4 EDN1 EEF1A1 EEF1A2 EEF1B2 EEF1G EEF2 EFTUD2 EGFR EIF1 EIF2S3 EIF3A EIF3C EIF3F EIF3G EIF3H EIF3I EIF3K EIF4A1 EIF4A3 EIF4EBP1 EIF4G3 EIF5A2 EIF5B ELK1 ELK3 ELN ENO2 ENO3 EPHB1 EPRS1 ERBB2 ERCC5 ERRFI1 ESD ESPL1 ESR1 ETFA ETS1 ETV1 ETV6 EWSR1 EXOSC7 F11 F12 F7 FAF2 FAH FARSA FARSB FASN FBN2 FBXO4 FDPS FEN1 FGFR1 FGFR3 FGFR4 FKBP1A FKBP3 FKBP4 FLNA FLNB FMOD FN1 FN3KRP FOS FOXO3 FSCN1 FSCN3 FYN G3BP1 GAB1 GAB2 GALK1 GANAB GAPDH GATA1 GATA6 GDI1 GDI2 GJA1 GLO1 GLOD4 GLRX GLRX3 GLUD1 GLUD2 GMPS GNPNAT1 GOLGB1 GORASP2 GOT1 GOT2 GPI GRB10 GRK2 GRK3 GRM4 GSK3A GSPT1 GSS GTF2I H1-1 H1-2 H1-3 H1-4 H1-5 H1-6 H2AC1 H2AC11 H2AC12 H2AC14 H2AC18 H2AC20 H2AC21 H2AC25 H2AC4 H2AC6 H2AC7 H2AX H2AZ1 H2AZ2 H2BC1 H2BC11 H2BC12 H2BC12L H2BC13 H2BC14 H2BC15 H2BC17 H2BC18 H2BC21 H2BC26 H2BC3 H2BC5 H2BC9 H4C1 HADHA HADHB HAPLN1 HARS1 HDGF HDGFL3 HDLBP HEATR1 HIKESHI HINT1 HMBS HMGB1 HMGB2 HMGB3 HMGCS1 HMGN2 HNRNPA0 HNRNPA1L2 HNRNPA3 HNRNPCL1 HNRNPF HNRNPH1 HNRNPH2 HNRNPK HNRNPL HNRNPR HNRNPUL2 HPF1 HSD17B4 HSF1 HSP90AB1 HSP90B1 HSPA1A HSPA1L HSPA2 HSPA4 HSPA4L HSPA5 HSPA6 HSPA8 HSPA9 HSPB8 HSPD1 HSPE1 HTRA2 IDH1 IGF2BP1 IGF2BP2 IGFBP3 IKBKB IL1B ILF2 ILF3 IMMT IPO5 IPO7 IQGAP1 IRS1 ISOC1 ITGAE ITGB4 ITPA KARS1 KATNB1 KCND2 KDM5A KIF5B KISS1 KIT KLF11 KPNB1 KRT18 KRT8 KSR1 LARS1 LAT LCK LCP1 LDHB LETM1 LGALS1 LGALS3 LIFR LIG1 LIPE LMNA LMNB1 LONP1 LPA LRRC47 LRRC59 LSM2 LTA4H LTN1 LYL1 MACF1 MAGEA11 MALT1 MANF MAP1B MAP1S MAP2K1 MAP4 MAPK1 MAPK3 MAPRE1 MAPT MARCKS MATR3 MAZ MBL2 MBP MCL1 MCM3 MCM5 MCM6 MCM7 MDH1 MDH2 ME1 ME2 MED1 MIF MITF MKKS MKNK1 MME MMP1 MMP12 MMP13 MMP14 MMP16 MMP2 MMP9 MMUT MOGS MPST MRPL12 MRTFA MSN MT1X MTCH2 MTHFD1 MTPN MTX2 MUC1 MVD MVP MYB MYH9 MYL10 MYL12A MYL12B MYL9 MYLK MYO18A NACA NACA2 NAE1 NAP1L1 NARS1 NAV2 NCAPH NCF1 NCOA1 NCOA2 NDRG1 NDUFA10 NDUFAB1 NDUFAF2 NDUFV1 NEDD1 NEDD8 NES NEUROD1 NFATC1 NFATC2 NFATC4 NFU1 NIBAN2 NNMT NNT NOC3L NOS2 NOXA1 NPC2 NPEPPS NPM1 NQO1 NR3C1 NSUN2 NUCLEOLIN NUDCD3 NUDT21 NUP153 NUP205 NUP214 NUP50 NUTF2 OLA1 OR56A3 OR5P3 OSGEP P3H4 P4HB PA2G4 PABPC3 PAFAH1B2 PAICS PAK2 PAM16 PARK7 PARP1 PCBP1 PCBP2 PDCD10 PDCD6IP PDE4D PDGFRA PDGFRB PDHA1 PDIA3 PDIA4 PDLIM1 PDPK1 PDS5A PEBP1 PER1 PFAS PFDN1 PFDN5 PFDN6 PFN1 PGAM1 PGAM2 PGAM4 PGD PGK1 PGK2 PGM2 PGM3 PGPEP1 PGR PGRMC1 PHB1 PHB2 PHGDH PHPT1 PICALM PIN1 PIP5K1C PKM PLAU PLAUR PLCB1 PLEC PLG PLS3 PML POLDIP3 POLR2A PPA1 PPARGC1A PPAT PPID PPM1F PPM1G PPP1CB PPP2R1A PPP2R1B PPP4C PPP5C PRAF2 PRC1 PRDX1 PRDX2 PRDX3 PRDX4 PRDX6 PREB PRELP PRKAA1 PRKAR2A PRKAR2B PRKCA PRKCB PRKCSH PRL PROC PRPF19 PRPF40A PRPF6 PRPF8 PRPSAP2 PRSS1 PSAP PSEN1 PSMA2 PSMA4 PSMA5 PSMB1 PSMB2 PSMB3 PSMB4 PSMB5 PSMB7 PSMC1 PSMC3 PSMD11 PSMD12 PSMD2 PSMD3 PSMD7 PSME1 PSMF1 PSPH PTGES3 PTK2B PTPN23 PTRHD1 PURA PXN PYGL PZP QDPR QPRT RAB14 RAB1B RAB5A RAB5C RAB7A RAD23A RAD23B RAF1 RAN RARG RBM12 RBM25 RCN2 RECK RET RFC5 RIPK1 RNH1 RPL13 RPL17 RPL23 RPL27A RPL3 RPL35 RPL38 RPL3L RPL4 RPL5 RPL7A RPL8 RPL9 RPLP0 RPLP1 RPLP2 RPN1 RPS11 RPS14 RPS15 RPS17 RPS21 RPS25 RPS27A RPS3 RPS4X RPS4Y1 RPS5 RPS6KA1 RPS6KA2 RPS6KA3 RPS6KA4 RPS6KA5 RPS8 RPTOR RPUSD2 RRM2 RRN3 RSL1D1 RTCB RUNX1 RUNX2 RXRA S100A11 S100A6 SAE1 SAFB SAR1A SARNP SART1 SCAMP1 SCNN1B SCNN1G SCRN2 SDHA SEC22B SEC24C SEPTIN9 SERPINA1 SERPINE2 SETD7 SF3A1 SF3B1 SF3B2 SGF29 SH2B1 SH3BGRL3 SH3GL1 SHC1 SHMT2 SKIC2 SKIC8 SLC17A6 SLC1A5 SLC25A31 SLC25A4 SLC25A5 SLC25A6 SMAD2 SMC3 SMIM20 SMU1 SND1 SNRPA SNRPE SNRPF SNRPG SNRPN SNW1 SOD1 SORD SOS1 SP1 SP3 SPAG9 SPARC SPATA31A6 SPHK2 SPTAN1 SRC SREBF1 SREBF2 SRP72 SRRM2 SRSF11 SRSF3 SRSF7 SSB SSBP1 ST13 STAMBP STAT1 STAT3 STAT5A STIP1 STMN1 STRAP STRN4 SUB1 SULT1C4 SULT4A1 SUPT16H SYT16 TAGLN2 TAL1 TAL2 TALDO1 TARDBP TARS1 TBCE TCOF1 TCP1 TFG TFPI TGM2 TH THRB TIGAR TIMCC TKFC TKT TLN1 TLN2 TMEM17 TMEM38B TMEM43 TMPO TMSB10 TMX1 TNC TNFRSF1A TNIP1 TNK2 TOB1 TOMM70 TOP1 TOP2A TP53 TPD52 TPP2 TPR TPT1 TRAP1 TRIP12 TSC2 TTK TUBA1A TUBA1B TUBA1C TUBA3E TUBA4A TUBA4B TUBA8 TUBB TUBB1 TUBB2A TUBB2B TUBB3 TUBB4A TUBB4B TUBB6 TUBB8 TWF2 TXN TXNDC12 TXNDC5 TYMP U2AF2 UBA1 UBA2 UBE2A UBE2B UBE2L3 UBQLN2 UBQLN4 UCHL1 UGGT1 UQCRC2 UQCRFS1 UROD USO1 USP10 USP7 USP8 USP9X VAPA VARS1 VAT1 VCAN VCP VDAC1 VPS4A VTA1 WARS1 WBP11 WDR1 WDR33 WNK1 XPO1 XPO7 XRCC1 XRCC5 XRCC6 YARS1 YBX1 YES1 YWHAE YWHAH YWHAQ YWHAZ ZFP36 ZMYM3 ZPR1 ZW10
Column: srep20558-s9.xls-Supplementary_Table_S8e-Unnamed_2
Caption: Supplementary Table S8

Paper: PMC4744934 (part 1 of 2)
